Paper: PMC4794813
Source: Rummagene, which extracts columns of genes from supplementary tables. Genes are given as human symbols even where the study used another organism, and not in the table's order.

Column: 12885_2016_Article_2247.nxml--Gene_promoter_gene
Caption: most hypomethylated CpGs, six CpG sites showed significant inverse relationship with gene expression (Table **4**)  Correlation between hypomethylated gene promoters and corresponding gene expressionDHX32PPYRFOXI1ORM1ZSCAN18PXDN
Genes (5): FOXI1, ZSCAN18, ORM1, DHX32, PXDN

Column: 12885_2016_2247_MOESM1_ESM.txt--Unnamed_0
Genes (11): FBP2, SFRP2, SFRP1, CDH1, SEMA3B, SFRP5, MLH1, CDKN2A, LOX, TIMP3, TEAD4
